Paper: PMC9772550
Source: Rummagene, which extracts columns of genes from supplementary tables. Genes are given as human symbols even where the study used another organism, and not in the table's order.

Column: main.nxml--Gene
Caption: ones located within genes responsible for ARNSHHL, we obtained a total of 19 variants (**Table 1**)  Cross analysis results. Rare variants between samples II-2 and II-3 are located within ARNSHHL genesCOL11A2HGFMETESRP1TMC1EPS8L2MYO7AOTOGLPTPRQCIB2MYO15A
Genes (11): CIB2 COL11A2 EPS8L2 ESRP1 HGF MET MYO15A MYO7A OTOGL PTPRQ TMC1
